Source: Rummagene, which extracts columns of genes from supplementary tables. Genes are given as human symbols even where the study used another organism, and not in the table's order.

Genes (39): CNIH2, EMP2, SPTBN1, CREB5, GPRC5A, POMZP3, CHRFAM7A, METTL21C, STMN4, SLC24A3, CD36, CEMP1, ARAP1, CHRNA6, ARL14, NOLC1, HMGCS2, OSBP2, IRGM, DENND2B, FSHB, ANP32E, CASQ2, NOL4, CXCR3, IL36G, PTPRR, CTNNBIP1, GSTM2, CAMK1D, THEM4, DST, BEND3, IL1RAPL1, TRIM45, TMC8, ADAM11, ACKR4, STOML1
Column: 11658_2018_119_MOESM2_ESM.docx-0-Gene
Caption: was performed on the two arrays based on the DEGs (Fig. 1). In total 9**2**  Table S2. Top 40 differentially expressed genes between A549/MDR cells and A549/DDP cells. (DOCX 16 kb)

Genes (11): GAPDH, EMP2, CEMP1, NOLC1, IL36G, DENND2B, ARAP1, SLC24A3, CXCR3, ANP32E, CASQ2
Column: 11658_2018_119_MOESM1_ESM.docx-0-Gene
Caption: qPCR Master Mix. The primers used in this study are listed in Additional file **1**  Table S1. Primers for quantitative real-time polymerase chain reaction (qRT-PCR). (DOCX 15 kb)

Paper: PMC6258490
